Paper: PMC5548391
Gene lists read by software from the paper's tables and supplementary files (Rummagene). Names were converted to human gene symbols, whatever the organism studied; row order is not kept.

Column: v1.xml-Table_2-Unnamed_14
Genes (26): AUTS2, BPIFA2, CALN1, CELF2, CEP128, CLMN, EYS, FARS2, HDAC9, KCNIP4, MAGI2, MLIP, MOB3B, MORC1, MTMR2, NKAIN3, NLGN1, PCDH15, PPP2R2B, PTPRD, PTPRM, RNF180, RPS6KA2, SELP, TENM4, TRMT1
